Paper: PMC11464539
Source: Rummagene, which extracts columns of genes from supplementary tables. Genes are given as human symbols even where the study used another organism, and not in the table's order.

Column: 10735_2024_Article_10228.nxml-Table_2-Marker; 10735_2024_10228_MOESM1_ESM.docx-0-Unnamed_0
Genes (5): ACE2, CD34, BSG, MAP1LC3B, VEGFA
